Gene lists read by software from the paper's tables and supplementary files (Rummagene). Names were converted to human gene symbols, whatever the organism studied; row order is not kept.

Genes (18): ATG4B, CCND1, ATG3, BAD, RXRB, DRAM1, ATG4D, SOD1, ATM, BAK1, HDAC1, TCP1, LAMP1, BECN1, TNF, PTEN, ULK2, BID
Column: 41419_2021_Article_4336.nxml--Gene_symbol
Caption: Many mechanisms of drug resistance were established [**1**]  Autophagy- and apoptosis-related genes display increased fold changes in HL60/A-shTCP1 cells compared with HL60/A-NC cellsATG-12ATG-16L1ATG3ATG4BATG4DATG 5ATG 7ATG 9AATG 9BATMBADBAK1BECN1BIDCASPSCCND1DRAM1HDAC1LAMP1MAPK 14PTENRXRBSOD1TCP1TNFULK2

Paper: PMC8575913
